Paper: PMC4676870 (part 2 of 3)
Gene lists read by software from the paper's tables and supplementary files (Rummagene). Names were converted to human gene symbols, whatever the organism studied; row order is not kept.

Column: 12864_2015_2259_MOESM2_ESM.xlsx-Additional_file_2-Unnamed_19
Genes (782): ZNF622 CDC14A EEA1 BTC SEC13 LAT2 PRDX4 BAG2 MAP3K12 PAPOLB DERL1 TBC1D5 CCL25 PRKRA JAK3 CAST PANX1 EIF1AY A1BG GTF3C4 PTPN3 TRIM24 NSFL1C ACYP1 EXOC1 CLIC2 IL17RC FERRY3 FBP2 C1QA ATG7 POLR3E FBXO28 RRM2B ZNF382 BACH1 TYROBP SELENOP CYBB WDR36 NDUFC1 MOSPD1 GZMB CHD5 THY1 PDE6A TXLNB MARCHF7 MAPRE3 TMED1 NRROS PPP2R2A EIF3I SPCS3 TEAD1 OLFM1 CUL1 VCAN WIPI1 PTPN21 RMND5B ACP1 SEMA5A TGFBRAP1 SLC4A7 CRYL1 PIK3C3 DHX36 FAM217B ZNF250 LUC7L3 MAP4 KCNK13 HSF2BP GPD1L MLLT11 ZNF189 HOMER2 CYTH1 METTL5 CA4 ABLIM3 MPND PCCB CD2BP2 SERGEF VHLL LAMC1 NARF ADA SLC13A4 CDIP1 ITSN2 FAM174B JMJD6 ADAMTS8 NCK2 NEB ALDH5A1 MAN2A2 PTEN NAA50 YWHAH TANC2 EDEM2 CADM1 YPEL5 AKAP12 RNF170 MAP3K20 ZNF148 MIMS2 DCN PIK3R4 QKI RNF144B ORC4 UBA2 ZXDC ITM2C NR3C1 GEMIN5 SAP18 KLF3 CD1A HTRA3 PSENEN THNSL2 C19orf38 FBXO7 NANOS1 MMAB CSNK1E KIF1C TXLNG BRK1 MAP2K7 CPEB4 SNAPC1 DTD1 AZIN1 HCST SPP1 UBTD1 GLE1 MINPP1 TRMO BMP4 FAM151B CDKL3 TOR3A TENT5C LUC7L2 ITGB2 VAV2 ZNF275 PRDX6 LMBRD1 LGALS3 MTHFR TTF1 KIT STAG2 HABP4 SPINDOC MRPL9 ADAMTSL3 CHURC1-FNTB OXCT1 ELP2 OBSL1 NDUFAF6 RPRD1A TRAK1 BTAF1 CRIM1 TENT2 SNX17 NECTIN3 TTC14 GLO1 AP1S2 LMTK2 SUN2 ARHGAP30 DIS3 TEX2 MARVELD1 DDX3X STRN TSPAN9 KTI12 MCUB LY96 TJP2 PCIF1 FBN1 ADSL TXNL4A CREB3 CYB5A ME1 THBS2 PURG TTC28 LMO4 CAPN6 ZFHX3 USP9Y NSD3 FPGT ENPP1 POMT1 PSAP FAM13B SRP19 MSRA ZBTB16 NR4A3 PPP6R3 MVK CCAR1 USP30 RXYLT1 CFAP68 LNX1 SMIM7 CTSW BAG3 MUL1 ERAP1 KCNA5 FASTKD3 GPR37L1 PDGFD DOK7 FKBP4 ANGEL2 DDIT4L SVIL CDK13 EHHADH PCYOX1 IGFBP1 UBE2D4 BLOC1S4 F2R COPB2 RAPH1 RFC3 GPATCH2L SCARB2 ADAMTS15 SCAF11 GLRX3 CCM2 CYTH4 NIBAN1 EPHX3 DEPTOR UBAC2 EIF4ENIF1 UNC50 AMIGO2 IPO9 BTRC WAC SLC60A2 MCM4 CERCAM BTBD10 NCAM1 PIK3CG ABHD13 MTARC2 PRKD1 TFRC FAS METTL8 ENTREP2 IGIP NARS2 FAM185A ZNF655 CHCHD3 FAM204A FNDC1 RAB3GAP1 ABCC8 PLPBP ZNF541 KAT6B MTMR3 ECHS1 DNPEP NAA20 ACVR1B WHAMM COX15 IDE ALDH4A1 HBS1L PAQR3 BZW2 EMC2 TLK1 SYNJ2BP PAMR1 CPB2 RBM6 PTPRJ DDX46 GOPC XPO7 PHLPP1 NIT1 MTUS2 ABHD4 TMX3 GALNT1 DYNC1I2 HEYL SLAIN2 HOXA4 ANAPC13 TUBA4A ICAM1 HSF2 MED19 SLC35B4 CLDN5 CD48 SMIM19 BNIP1 ANKRD42 WWP1 SETD9 USP38 TMEM143 DDOST BCAR1 NT5E CD302 PALLD NOP2 FN1 CYP51A1 LGALS1 RCOR1 TUSC3 RPP25L NEXN ADCK5 ITM2B MPC2 EIF4G2 MEST CHRNB1 PPP1CB UBE2T HMBOX1 MSRB2 THAP5 TINF2 DCHS1 ETF1 WDFY1 KIF1B ARL6IP4 SLC43A2 MEDAG INPP4B ELL3 KBTBD11 HSPE1 MICU3 MPI DUSP29 PEX11A RASSF2 NT5C2 SMUG1 ARHGAP20 H1-10 ARL6IP6 NR1D1 MACROH2A1 SBNO1 RAD52 PADI2 CHM SGMS1 TACC2 PUM2 ARHGEF10L KMT2E PLXNA2 FOXO1 CCDC93 MBNL1 ELP1 ACKR3 IL16 PIR GNA12 HLA-DRA TGM1 PDAP1 SYNGR1 SRSF2 LAPTM5 OVOL1 CASP9 DICER1 PPM1L ZFP69B RFESD CKAP4 MGP HSPH1 SNRNP48 KCNE3 EIF4EBP2 HNRNPH3 FCER1G CPSF6 BECN1 AMZ2 GNAI2 PSMC1 PLAC8L1 TKFC ZNF398 C5AR1 PIP4K2A LETM1 MED13L OPTN ATL2 STARD8 ADGRL2 EFHD1 GPD1 B4GALT1 ZBTB4 KDM6A C15orf40 CCNG2 ADHFE1 POP5 PHF2 RPS6KA1 TTC4 AIMP1 RASGEF1B LSM6 PPP1R3G LMF1 EIF4EBP3 STAC PTCH1 CLP1 TUBB6 COL4A1 PSMB4 TPR ZNF45 GRK5 HECA ACADSB SFXN4 TMSB10 ETS1 TRNT1 MOB3C PLEKHO2 ITGA6 SEPTIN8 FRMD8 PROCR RIC8A PRPS2 SPARCL1 PPP1R3B TIMP2 KIAA1143 CTSS TMEM47 RAB14 CFI NUDT15 KLHDC2 PINX1 ST6GALNAC2 LONRF3 HSF1 MRPL16 PRKAB2 MRPS27 MMACHC HRH1 SH3BP5 DGKE DMXL1 CCND2 GNG10 ADNP PANX2 DHRS7 AS3MT ECD TNIP1 CEP120 NNAT CILP LRRC4 SRPK3 RAB32 CS RFLNB BRD4 NUDCD2 NISCH AAK1 MPHOSPH9 POLR2G SPPL2A AQP11 SPATS2 TMEM126B HLA-DMA B4GALT3 B4GALT5 SMIM14 GOLIM4 MFAP5 DDX3Y NUDT12 CAPN3 ATP6V1C1 FMO1 RNF217 HSD17B4 DNAJC30 JPH3 CALCR ZIC4 EMC3 PWP1 PTRH2 UTP18 ECHDC1 CCDC71L CCDC90B CSTF2T CD300C MEF2C TCF4 BRIX1 NQO1 MAFB PLEKHA3 PRDM4 PTPN11 FAM162A DST NCF2 BBOF1 ANK2 RBFOX2 PPP2CB RUFY3 WTAP FASTKD1 CIZ1 TACC3 FOXO3 ZKSCAN5 P4HA1 LDLRAD2 MARCHF5 DAB2IP GALM GUSB QNG1 LUC7L MTRF1 TOP2A SUCLG1 IFNGR1 DDX18 BRD8 KCTD12 COL8A1 ARPC2 RGS5 NEK6 UROD CD34 CREBBP IL18 LNPEP FAM174C CLN5 TAX1BP1 VDR ITGA4 AIF1 PHYKPL METTL21A RNF32 AK3 PRCP E2F3 RAB3A PRSS12 RBMS1 ALDH3A2 AAR2 GLRX5 CYRIA ANTXR2 KLF9 GUCY1A1 BIVM NABP1 VAMP4 CNN2 ARK2N CA3 SLC7A10 DEFB1 CCDC175 GPRC5B SLCO2B1 MAVS TAF1B CDK5RAP1 MYBPH LYN EHD1 EDNRB TSC22D3 NANS CLCN5 ATP2B1 SLC9A6 AKIRIN1 ZEB1 SDCBP IL13RA1 PPP3CA ARHGAP6 RIOK1 ITGA2 CREBRF ARRDC2 SORBS1 IVD YPEL1 PDK3 ZFP1 POP4 RICTOR CYP21A2 MAMLD1 NCOR1 CLIC5 MRPL13 FKBP11 GHR LAMTOR3 FGL2 COIL CXCL14 OXNAD1 TYW3 CD86 BLOC1S2 MEF2A PAPOLA NLE1 UBP1 NUDT2 RHOH AMOTL1 PSME4 DUSP26 ANGPTL1 ARID2 ATP7A MPEG1 MMAA DRC1 BCAT1 CASP10 CFAP298 SLC16A8 TUBB4B BCAP31 IFI30 BAIAP2 PLN TRPM7 U2SURP LCLAT1 TMSB4X IGF2BP2 LRRTM3 STT3A BTG1 ARL6IP5 SCYL1 PYURF FUNDC2 PAAF1 HTRA1 INSM1 BTBD16 ZNF582 TLR1 ZNF212 MYBPHL ACP6 VGLL2 ST7L RGMA RPL35 HOXD1 RRP36 NTAQ1 KRT10 PCK2 CCDC141 NMT1 MAPK1 SIRT2 PPP2R5A DUS2 DPH5 DYNLL1 COX19 MRPL35 MAK16 OTULIN MINDY3 PVALB GCK KATNAL1 ZNF629 WDR91 C1QC TTC32 CLU ZNF839 NME6 ECI2 PRKG1 GP1BB VSIR RND3 HIPK2 SLC35A1 AGBL3 SNTB1 SERPINE2 MYH1 ACTR3 PLEKHA8 SYNC CNOT8 EIF4E3 IBA57 RHOA SMOX ADPRHL1 GHRHR CD14 ASXL2 SLC50A1 UBE3A ATIC

Column: 12864_2015_2259_MOESM2_ESM.xlsx-Additional_file_2-Unnamed_20
Genes (855): TRAK1 CSE1L IGIP NAA20 NIT1 RNF32 LMO4 RAB14 AMZ2 SLC13A4 POP5 GPRC5B ARL2BP ETS1 INSM1 THY1 SEMA5A SNX17 SDS NRROS MPC2 NABP1 RAB3GAP1 THNSL2 TFRC ABCC8 ADAMTS8 ZNF189 TANC2 C5AR1 MICU3 RHOH TNIP1 IVD MAPRE3 LAMTOR3 GOSR2 CFAP298 CRIM1 KRT10 CYTH4 HLA-DRA NR3C1 ZEB1 ZFP1 MSRB2 BCAR1 KLHDC2 DRC1 BZW2 ZNF148 MPEG1 TUBB6 NSFL1C ACP6 BNIP1 CLIC5 ATL2 KCNE3 TKFC RAD1 MAK16 NTAQ1 TINF2 TRIM24 RBM6 SMIM7 RXYLT1 SRGAP2 DYNLL2 RIOK1 PDAP1 AS3MT RNF217 TYW3 ITM2C PVALB ECHS1 STARD8 TUSC3 RAD52 PLN DNPEP KIT TTC14 PADI2 MMAB HSD17B4 PARD3 BLOC1S4 CREBBP EIF4EBP2 COPB2 CTSS E2F6 COL8A1 ATG7 PPP6R3 DUSP29 PPP1R3G FOXO1 RASGEF1B NT5E RRP36 EHHADH PWP1 ANK2 PTEN DTD1 SLC16A1 LY96 BTBD10 MAMLD1 METTL5 SLC4A7 MARCHF5 PURG FN1 DERL1 LMF1 NR1D1 DNMT3A TACC2 WDR36 WDR91 VGLL2 YPEL1 SELENOP CERCAM CLU DUS2 ANKRD42 MEF2C DUSP26 LYN BAG2 UNC50 LONRF3 PHF2 ERBB2 FXYD6 NR4A3 MTMR3 MTHFR ERAP1 EDEM2 GPD1 PRDX6 MICU1 EIF4G2 FKBP4 TENT2 FAM217B CRYL1 RPP25L TSPAN9 FAM204A SLC50A1 MEST ZNF582 METTL21A MAP4 PRKAB2 GLO1 CCNG2 AIF1 POP4 MINPP1 VAMP4 HIPK2 GUSB EIF3I CDC14A AK3 AMIGO2 GALNT1 ARL6IP4 ADSL TIMP2 IBA57 FGL2 UTP18 CD14 HRH1 SNAPC1 KIF1C CDIP1 PANX2 BAIAP2 SMUG1 PTCH1 MLLT11 ITGA6 RIC8A RNF144B CDK13 BRIX1 BIVM CHCHD3 DST EHD1 TRPM7 PPP3CA NCOR1 FAM174C ADPRHL1 MRPL13 ELL3 SH3BGRL2 RICTOR SLCO2B1 RHOA ARK2N RFC3 HOXD1 DHX36 FAM151B NARF PSMA4 ARL6IP5 DICER1 VHLL IGFBP1 MBNL1 CHM OTULIN ANXA8 FKBP11 DHRS7 TLR1 SUN2 GNA12 OLFM1 KCNK13 EMC2 YWHAH NEB ARL6IP6 ARRDC2 UCHL1 HBS1L CPEB4 SERPINE2 FMO1 DEFB1 ACP1 MEDAG DGKE CAPN3 ALDH4A1 MRPL35 SIRT2 COL4A1 GP1BB SLC60A2 SETD9 RBFOX2 FTH1 SAR1B CTBP2 NMT1 USP9Y RMND5B PUM2 MPHOSPH9 IL16 MED13L LTA4H ST6GALNAC2 VAV2 BECN1 RND3 TTC28 BMP4 EPHX3 PPP2R2A MACROH2A1 ACKR3 MRPS27 PPP1CB UBAC2 IFNGR1 ATIC PRKRA GTF2IRD2 MARCKS ZFHX3 ARHGAP20 ADAMTSL3 GPR37L1 WTAP BTG1 NEXN CS CHURC1-FNTB SRSF2 CALCR CD1A FAM174B IDE RAB3A FAS ASXL2 DOK7 CSNK1E MRPL16 COXFA4 MARCHF7 H1-10 SUCLG1 TMED1 DDX3Y USP38 MYH1 MIMS2 CCDC71L MSRA ZXDC DEPTOR SNTB1 TMEM47 LRRTM3 NLE1 GLRX5 ABHD13 CLN5 MRPL9 AGBL3 FBXO28 CADM1 BAG3 ZNF629 BTAF1 HOMER2 QNG1 ARID2 PRKD1 PIR SPINDOC RAB2A ZBTB4 HNRNPH3 TTC32 FAM13B UBP1 SMOX CCM2 NQO1 NIBAN1 CUL1 CDKL3 ADGRL2 NAA50 OBSL1 FNDC1 CILP MARVELD1 PCIF1 KRAS CYP51A1 NANOS1 PIK3CG SLAIN2 MPI LAT2 TRNT1 MMAA SEC13 DAB2IP ATP7A MVK CD34 BRD4 ZKSCAN5 CASP10 SPPL2A AMOTL1 DDOST GTF3C4 ADCK5 NNAT FERRY3 HMBOX1 TUBA4A GEMIN5 POMT1 BRD8 PSMC1 KAT6B EIF4E3 RAPH1 LGALS1 RRM2B CTSW PLPBP ARPC2 NOP2 VCAN PPM1L FOXO3 CYBB DCN ADA CIZ1 AAK1 NCAM1 NARS2 BOLA3 CASP9 PLEKHA8 CD48 AP1S2 GPD1L MGP ORC4 BTRC CD300C DDX18 B4GALT1 PARP1 NUDCD2 RPL35 TYROBP TUBB4B NUDT2 F2R RBMS1 SYNC ACTR3 CEP120 GPATCH2L NDUFAF6 POLR3E E2F3 MTUS2 CLDN5 FBP2 ACTR10 KCNA5 A1BG HSF2 PTPN3 RFLNB TAF1B ELP2 CREB3 TCF4 EEFSEC NSD3 ITGA2 PAAF1 NTRK2 GNAI2 QKI RGS5 NECTIN3 NCF2 OXCT1 CIT BACH1 NUDT15 KMT2E FAM162A TGFBRAP1 MCC LGALS3 H3C1 ZFP69B MAPK1 DPH5 SERGEF KIAA1143 PDK3 PSAP CPSF6 SPATS2 ALDH3A2 PAMR1 PTRH2 DCHS1 ITSN2 COX19 ZNF839 HECA CD86 NISCH ANGPTL1 BACC1 TOP2A FASTKD3 MYBPHL CD2BP2 MAVS HLA-DMB EFHD1 CFAP68 BTBD16 CCDC141 MEF2A SRP19 RNF170 PRKG1 CA3 RFESD C15orf40 PTPN21 TXLNG ARHGAP6 CA4 KIRREL3 RAB3IP ARHGEF10L GUCY1A1 PTPRJ CYB5A CLCN5 ABHD4 PSME4 ARHGAP30 FCER1G NUDT12 EDNRB MFAP5 ZC3H3 ZNF45 MINDY3 SFXN4 VBP1 TGM1 UBE2D4 SAMD4A PPP1R3B NME6 SMIM19 GZMB ZNF655 TACC3 NT5C2 ITM2B MIDEAS MITF SRPK3 SBNO1 RUFY3 MAN2A2 TJP2 CAPN6 MOSPD1 AKAP12 NT5DC3 ANAPC13 PINX1 TAX1BP1 FBXO7 SPP1 ZNF382 NANS ST7L ANGEL2 VDR SCARB2 ICAM1 DMXL1 GOLIM4 DNAJC1 KTI12 THBS2 HSPE1 CST3 SNRNP48 BBOF1 HSPD1 ALDH5A1 AQP11 ARRB2 DNAJC30 SORBS1 CDK5RAP1 TXNL4A SLC7A10 JMJD6 LMBRD1 CCDC93 ATP2B1 CCND2 BLOC1S2 PHYKPL DDX3X C19orf38 PEX11A MMACHC EMC3 FUNDC2 ENPP1 BRK1 MYOF ADHFE1 DIS3 HSF2BP NCK2 STAC ELP1 PAQR3 ZNF212 TENT5C PRCP CSTF2T WHAMM AKIRIN1 SH3BP5 TMX3 NTN4 INPP4B SAP18 SPCS3 SLC43A2 TPR IL17RC KIF1B HOXA4 STT3A LETM1 CNOT8 AUH POLR2G ACYP1 OLA1 STRN TSC22D3 TXNIP MUL1 FBLIM1 EIF1AY ZNF250 GHR RASSF2 C1QC FASTKD1 GCK UROD ZNF541 PRDM4 CYRIA PIK3C3 CYTH1 NDUFC1 BCAT1 GLRX3 GOPC PIK3R4 MED19 AIMP1 SLC9A6 SLC35A1 SMIM14 PIP4K2A OVOL1 KLF3 ME1 PPP2R5A ADAMTS15 PRDX4 RPL38 GNG10 WIPI1 XPO7 MCUB LDLRAD2 SLC35B4 SCAF11 ITGB3 PRSS12 RGS10 WAC UBTD1 PAPOLA CAST CCDC90B CLP1 LSM6 CYP21A2 STAG2 MCPH1 SCYL1 HABP4 SYNJ2BP HLA-DMA HTRA1 MYBPH CFI BCAP31 LRRC4 RNASET2 GRK5 TTC4 PDGFD MPND THAP5 ZNF622 ANTXR2 KBTBD11 KATNAL1 TBC1D5 CHD5 TMEM143 OPTN TOR3A ABLIM3 UBE2T TEAD1 IL18 PPP2CB PTPN11 JPH3 EIF4ENIF1 YPEL5 LMTK2 CREBRF TTF1 ECHDC1 EEA1 IL13RA1 MTRF1 HNRNPUL2 PYURF B4GALT3 RCOR1 LUC7L KCTD12 ITGA4 MAP2K7 AAR2 PSENEN PHLPP1 LUC7L3 PSMB4 TBC1D7 ENTREP2 CNN2 RPRD1A P4HA1 HTRA3 SYNGR1 HSF1 ZIC4 RGMA ATP6V1C1 JAK3 RHOF COX15 SVIL CCL25 WDFY1 ACVR1B UBA2 USP30 SLC16A8 IFI30 ZNF275 FAM185A DYNC1I2 IGF2BP2 MAFB CD302 ALDH2 DDX46 RPS6KA1 FOLR1 OXNAD1 PLXNA2 PLEKHA3 CCAR1 KLF9 LNPEP CLIC2 SLC2A3 CPB2 TRMO PMM2 NEK6 CHRNB1 UBE3A SGK1 SPARCL1 PCCB PDE6A ZBTB16 SGMS1 CXCL14 PLEKHO2 VSIR TXLNB YWHAQ EXOC1 ITGB2 HEYL ECI2 FBN1 U2SURP B4GALT5 PRPS2 LNX1 WWP1 SETMAR EIF4EBP3 PCK2 COIL PANX1 LCLAT1 ACADSB CKAP4 MAP3K12 MTARC2 GHRHR RAB32 B3GAT2 GRPEL1 IGF1R TMEM126B PCYOX1 KDM6A CDC42BPA FPGT PAPOLB BTC HSPH1 PALLD TMSB10 GLE1 FRMD8 ETF1 LUC7L2 DYNLL1 UBE2C MOB3C TLK1 PLAC8L1 TEX2 IPO9 ZNF398 LAPTM5 MCM4 METTL8 ADNP PROCR SDCBP ECD TMSB4X GALM LAMC1 HCST C1QA CCDC175 DDIT4L AZIN1

Column: 12864_2015_2259_MOESM2_ESM.xlsx-Additional_file_2-Unnamed_22
Genes (708): SLAIN2 NME6 TFRC SNX17 GUSB A1BG SYNGR1 THNSL2 CASP9 CSNK1E MAPK1 ARL6IP4 BTBD16 NCOR1 FNTB GALM PHYKPL VCAN KIT CLIC5 GALNT1 SBNO1 COX15 UTP18 CADM1 TYW3 H1-10 ALDH5A1 RASGEF1B ETF1 TXNL4A C19orf38 EIF4ENIF1 LRRTM3 NIT1 RBM6 GNA12 MAN2A2 SMOX LAT2 FAM217B ARL6IP6 CDK13 CHRNB1 TUBB6 AK3 CCM2 ADGRL2 ANTXR2 SPP1 CD48 BRK1 MAPRE3 GEMIN5 HECA VHL ADAMTS15 NR4A3 SAP18 CHM EMC3 GLO1 DUS2 MRPS27 ZEB1 FCER1G CRIM1 SFXN4 NT5E PPP2R2A RFC3 MACROH2A1 LMTK2 LCLAT1 VAMP4 TGFBRAP1 NEK6 DAB2IP IFNGR1 STT3A NUDT12 NR1D1 C1QC ABLIM3 ANAPC13 CSTF2T ABCC8 ELP2 METTL21A LAMC1 U2SURP INPP4B PDE6A USP38 RFESD ME1 ARRDC2 PDAP1 KDM6A CKAP4 FAM13B KIAA1143 GNAI2 DHX36 BCAR1 CCDC90B TCF7L2 EFHD1 CCND2 ACADSB DDX46 PPP1R3G ECHS1 SERGEF PHLPP1 LYN DMXL1 ARID2 LNPEP CS DDOST TTC32 EIF3I HABP4 ANGPTL1 P4HA1 NSD3 INSM1 NT5C2 RIOK1 DYNLL2 RCOR1 RFLNB THBS2 WDFY1 ABHD4 DYNC1I2 CERCAM PSAP PDGFD UBA2 DUSP26 SLC16A8 PAQR3 LETM1 SNRNP48 ECD AQP11 THAP5 STARD8 ACP6 POP4 QKI FAM151B GUCY1A1 CTSS NNAT GOPC STAC MMAA RGS5 PPP1R3B TSPAN9 CLDN5 DTD1 IPO9 MTMR3 IFI30 TENT5C DICER1 EIF4E3 UBE3A ZNF212 ZFHX3 PPM1L HSD17B4 RAD52 GHRHR TSC22D3 B4GALT5 ACYP1 PDK3 FUNDC2 BLOC1S4 FKBP11 C1QA COPB2 NARS2 GPD1L KLHDC2 SYNC NTAQ1 PHF2 TRPM7 EIF4EBP2 NAA50 TANC2 PLEKHA3 SCARB2 COX19 LY96 ST6GALNAC2 PTPRJ AMIGO2 VDR PCK2 ABHD13 PRSS12 METTL5 BCAT1 DPH5 CTSW TMEM126B LAMTOR3 NAA20 KIF1B ADA TXLNG GLRX3 METTL8 NCF2 MPC2 TMX3 DST KATNAL1 DERL1 SRP19 FOXO1 NMT1 MRPL9 SGMS1 PRKD1 PTEN CDC14A DNPEP UNC50 GPR37L1 ZNF45 SUCLG1 CCDC141 PSME4 HBS1L FASTKD3 LMO4 PIP4K2A CD14 TAF1B NEB PIK3C3 MAP2K7 ZNF839 ASXL2 AMZ2 AMOTL1 AIMP1 PCYOX1 ST7L HLA-DMA JPH3 ATL2 WWP1 HTRA1 TUBB4B TENT2 IL18 CYTH1 JMJD6 MPI FASTKD1 GPRC5B CYTH4 LONRF3 MTUS2 ETS1 OLFM1 SYNJ2BP GCK NARF ITM2B IDE PRDM4 TBC1D7 SNTB1 ELP1 TIMP2 KRT10 KCTD12 TACC2 EMC2 MEF2A CAPN6 ERCC5 ZNF189 PPP6R3 ANGEL2 VAV2 UROD ADAMTSL3 DDX3X FBXO28 CA3 UBTD1 MSRB2 TOR3A RAB32 SDCBP KAT6B PVALB VGLL2 PLN SPCS3 PPP3CA MYH1 BAG3 CD34 KLF3 CYB5A PIGY PIR MMACHC PRKRA SLC35B4 SEC13 FOXO3 TUSC3 MSRA HRH1 DRC1 FAM204A PCCB PLEKHA8 ZBTB16 IGFBP1 SERPINE2 RMND5B POLR2G ECHDC1 CLN5 ADPRHL1 ZIC4 EPHX3 SORBS1 PIK3CG HOXA4 FAM185A TXLNB MARCKS RNF170 NDUFC1 SLC9A6 PPP2R5A POP5 NISCH EEA1 CDK5RAP1 MRPL16 MEF2C AZIN1 ADHFE1 RPS6KA1 KCNA5 LGALS1 ECI2 GLRX5 ARHGAP20 PPP1CB NOP2 CPEB4 WTAP PAPOLA PRDX4 RAPH1 KIF1C LUC7L3 AAK1 NUDCD2 PSMC1 GOLIM4 CREBRF TOP2A ITGA2 CHD5 SLC60A2 RIC8A BZW2 TEAD1 PSENEN DEPTOR ACKR3 CXCL14 OTULIN ATG7 GNG10 BECN1 B4GALT3 THY1 CPB2 POMT1 UBE2T NANS CDKL3 MLLT11 CREBBP PROCR WDR91 ZNF398 WDR36 AKIRIN1 CYBB TACC3 ICAM1 CD302 SPARCL1 SNAPC1 TEX2 PRCP OXCT1 AIF1 ZBTB4 AKAP12 NRROS CPSF6 ERAP1 FAM162A KCNE3 NSFL1C OXNAD1 FGL2 TMEM143 EDEM2 IL16 FBP2 BLOC1S2 KLF9 IGIP OVOL1 ITGA4 SLC4A7 ENTREP2 F2R TRIM24 EDNRB SIRT2 MBNL1 ITSN2 FBXO7 BCAP31 MPND FN1 CD2BP2 PLAC8L1 LUC7L2 EHD1 HMBOX1 UBP1 MAMLD1 ARHGAP6 FBN1 CALCR RNF32 PANX1 CCDC93 LUC7L BMP4 ZNF148 PTPN21 MARCHF7 ZFP1 HSF2BP BTAF1 MCUB CUL1 GTF3C4 FAM174B SMUG1 BTC DCHS1 OPTN CD86 LDLRAD2 CAPN3 CRYL1 UBE2D4 CCAR1 BAIAP2 NEXN GZMB MVK NECTIN3 KBTBD11 RPRD1A ARPC2 GP1BB BRD8 SLC7A10 SETD9 ZNF622 KMT2E EIF4G2 RNF144B RAB14 HSPE1 TXNIP CLIC2 RUFY3 STAG2 TMED1 DUSP29 FPGT TTC4 HOXD1 EXOC1 MYBPH BRD4 RASSF2 HCST NCAM1 ARHGAP30 SCYL1 HEYL WAC TGM1 DHRS7 ITGB2 JAK3 ATP2B1 TINF2 TJP2 LMBRD1 CNN2 NUDT15 SH3BP5 RXYLT1 NUDT2 SUN2 BRIX1 NABP1 HSPH1 USP30 COIL GRK5 PRKAB2 LSM6 ACVR1B E2F3 DOK7 ZXDC ZNF541 MICU3 TLK1 ELL3 SRSF2 ALDH3A2 PRKG1 POLR3E ENPP1 CNOT8 CLCN5 LNX1 ATIC MARCHF5 LMF1 TUBA4A RAB3A RGMA IGF2BP2 BBOF1 CREB3 WHAMM PIK3R4 MRPL35 BTRC LAPTM5 FAS EHHADH ITGA6 HIPK2 DNAJC30 DDIT4L CLP1 SPPL2A YWHAH TRNT1 MRPL13 MAP3K12 CILP ATP7A PCIF1 BTG1 GHR RBFOX2 XPO7 AGBL3 CEP120 FMO1 HTRA3 PPP2CB RPP25L CCNG2 SLC43A2 DIS3 TAX1BP1 RNF217 COL8A1 CYRIA FKBP4 NQO1 MFAP5 DDX3Y PLEKHO2 MAP3K20 SLC35A1 TKFC ORC4 MUL1 ITM2C TMSB10 DCN MAVS PUM2 PTRH2 FNDC1 PRDX6 CHCHD3 CD300C TBC1D5 PALLD ANKRD42 PWP1 MED19 RAB3GAP1 SEMA5A MARVELD1 MED13L CA4 GPD1 HSF2 TYROBP PSMB4 MAK16 CYP51A1 TNIP1 MTHFR NLE1 MTARC2 SLC50A1 MOSPD1 ALDH4A1 HSF1 SRPK3 BAG2 PANX2 MAP4 TMEM47 BNIP1 MYBPHL DGKE IL13RA1 BACH1 CIZ1 CCL25 CFI ATP6V1C1 HNRNPH3 PADI2 NIBAN1 OBSL1 PAMR1 B4GALT1 STRN SLCO2B1 MEST PURG SCAF11 RHOH ZNF382 GLE1 PTPN11 ZNF629 NDUFAF6 FRMD8 ARL6IP5 NCK2 RICTOR SLC13A4 RRM2B TPR MTRF1 RBMS1 TTF1 MMAB IVD PLPBP IL17RC MINDY3 TTC14 RND3 MAFB MINPP1 IBA57 MPHOSPH9 BTBD10 CAST MOB3C ADAMTS8 TTC28 COL4A1 ADCK5

Column: 12864_2015_2259_MOESM2_ESM.xlsx-Additional_file_2-Unnamed_32
Genes (394): LY96 ARL6IP4 PCBP2 SLC39A7 ARPC2 LGALS1 NABP1 MFAP5 PAAF1 F2R DYNLL1 GSN MIPEP DNMT3A PRKRA STAG2 ZFX ACKR3 FAM162A RNF10 NARS2 IL16 NCF2 ATG7 FNTB CD48 ABHD4 ITM2C NDUFC1 ZNF3 AKR7A2 KLF11 GOPC EIF1AX NOP56 IGF2 TTC14 BECN1 RPS12 ST3GAL4 CD14 PMM1 HNRNPH3 USP30 FADD CELA2A TIGD4 S100A16 IFNGR1 SNTB1 PRKAB2 TMSB10 ACBD3 AIMP1 ARHGAP30 PIP4K2A IGF2BP2 NOP2 SCCPDH FN1 KCNE3 GUCY1A1 FOXO3 RHOH CC2D1B RGS5 ITM2B HADHA METTL8 HMBOX1 CALCR BRCC3 RPL14 IL18 TMBIM6 PRKAG3 CS KLF3 SRPK3 MRPL13 IFI30 AMZ2 C4BPA ACYP1 AXL NMT1 DERL1 AIF1 CILP HSD11B1 WTAP RAB2A CLU IGFBP1 PSMB4 AQP1 PARP1 BMAL1 RPL15 PRPS2 CAMLG SGMS1 CXCL14 GUSB ALDH4A1 FUNDC2 ACSL4 PSEN1 NLE1 UBE2C MUL1 HSD17B4 CCND2 RAB3IP GALNS S100A6 SELENOP KAT6B TNIP1 ETS1 CD81 FGL2 FBXO3 TMSB4X MARCHF5 RFC3 ATIC CDC16 GLO1 TSC22D3 VEGFA PIK3CG LIMS1 DDIT4 NCOA2 PPP1CB GLRX3 NUDT12 NTRK2 DPH5 AKTIP ANXA8 CYP51A1 TNXB CKAP4 MPND TAF5 SDS MTHFR IVD PIK3C3 TUBA4A ECI2 BTC FMO1 CD86 CSE1L SCARB2 LMBRD1 GNPTAB THRA FOLR1 LPIN1 ITGB3 COL14A1 NAV1 MMRN2 SGK1 PSME4 HCST PCK2 GZMB TXNL4A ELP2 GPRC5B ARHGAP45 SLC35D2 IGFBP2 ICAM1 EGFR CIRBP HSPE1 GEMIN5 COASY CLSTN1 TAF1B ATP1A2 GNAI2 RAB3A TTC4 LCLAT1 TGFB1 TJP2 AZIN1 CD9 FMNL3 RMND5B UCHL1 NANS LCP1 ACY1 DOK1 DNPEP FTL BRD8 POLR1F NPC1 SERPINE2 CDK5RAP1 XPO7 NUDT2 GPX1 PM20D1 CD300C RPS6KA1 ACADSB ZNF839 MGP CYBB PSMC1 SH3YL1 SYNJ2BP SPARCL1 C1QA SIRT2 SRSF2 FTH1 CYBA FAS UBE2B LGALS3 BMP4 CAMK1D SSB POLR3E TMEM126B MARCHF7 PIGK ME1 DDX3X NEK6 APBB1IP CD74 H2BC5 MPI APH1A INPP4A TLR1 GLUD1 CCPG1 SMAP2 DCN LAT2 S100A11 MLLT11 SLC7A10 BIVM LONRF3 ARL4C MFF CCDC125 COL8A1 RPL9 C5AR1 OAS1 UTP18 CD34 ARRB2 SNX6 HMOX1 ZFP62 CLSPN SPP1 USP7 LETM1 PLEKHA8 TBC1D7 MPZL1 PPP6R3 PLCL2 VCAN RAD52 NR3C1 MRM2 C1QC SAMHD1 RAB32 ECH1 ALDH2 CALM1 DNAJA1 TIMP2 SAR1B PDK3 THY1 CLIC2 RXYLT1 TSPAN9 NIT1 EDEM2 NRXN1 PLN MYBPH TYW3 TPM3 PCCB ATXN10 OCA2 CA4 PRDX6 ITGB2 ZFAND5 OLA1 PSMC2 LTA4H SLC16A1 CLASP1 DNASE1L1 MRPL16 CXCL2 SQOR CTNNAL1 TENT2 MRC1 PGM1 FCER1G BTBD9 ACTR3 FCGR2B CCL25 AKAP12 GOLIM4 MPC2 PRRC2B P4HA1 PINK1 FDX1 CST3 MEF2C TXLNG OPTN RPL23 SDCBP PSMA4 KIT WWP1 CD163 CBR1 CAST GCK PDXK TYROBP OXCT1 HSPH1 ARHGAP6 SNAPC5 VSIG4 PPIH RND3 RFTN1 SERPINF1 TFDP2 STRN RIOK1 SMOX PDCD2 VBP1 DHRS7 ECM1 LMO4 BRIX1 DYNC1I2 FBN1 ZRSR2 HSPD1 KCNA5 ANGPTL1 DDX18 CSNK1E PRDX4 CAPN6 ADA MTRF1 IFNGR2 CAPN2 STT3A CTH LRRC2 FBXO7 PRDX1 MAT2B ECHS1 NQO1 AGTPBP1

Column: 12864_2015_2259_MOESM2_ESM.xlsx-Additional_file_2-Unnamed_41
Genes (234): CASQ2 IFNGR2 TPM3 CSE1L LRRC2 TENT5C PDGFD AXL EIF2B3 ATG7 MACF1 MARCHF7 ARL6IP5 NPR3 ARHGAP35 FNTA CORO1A CYTH4 LRP11 VAV3 CD74 HACL1 TNRC6B BCAR1 DDX46 YAP1 PID1 METTL8 NUCLEOLIN TMEM47 JMJD6 YIPF6 CNN2 BEX4 MAGED2 PADI2 MTHFR RAB3GAP1 CC2D1B BRD8 ZBTB4 RFLNB KIF3C FMNL3 SLC1A3 SH3BGRL2 NARS2 EPN1 SHROOM4 OPTN FBXO28 ZNF45 FOXO3 DGKH NOP10 PAMR1 UCHL1 POP4 VGLL3 DNASE1L1 CLIP1 IGF2BP2 PTCH1 ALDH2 ZNF774 IL13RA1 NMNAT1 KLHL29 IGF2 DNMT3A ZNF148 PDXK GLE1 TMEM181 YPEL2 TMEM201 CAMLG NUBPL ACY1 SORT1 RTTN TAF5 COLEC12 PTK2 XPO7 BTRC BRD4 QNG1 TMBIM6 SPATS2 MAPRE3 OPCML PROCR PDE4DIP VGLL2 PRKAG3 GPX1 RABEP1 CBR1 NDRG2 CIT AZIN1 PLCL2 PLEKHO2 PIGK RNF217 STRN LIPT1 ACVR1B MPI FAM151B CD81 NSFL1C UBE2C HMOX1 LMBR1 TMEM143 IGFBP2 ECH1 MRPL35 PCTP PBX1 ANTXR2 THRA ADA MAP1A CPSF3 SUSD3 CAPN2 SRSF2 CILP C18orf21 SGMS1 BRAP RICTOR SH3BP5 RHOJ IL34 AKTIP KLF11 KAT6B HEYL NGRN UBE2G1 PREX1 TIGD4 ITGB2 NCOA2 PHF2 KCNJ2 HEATR4 ACBD3 TMX3 MVB12B PTPN11 MAT2B HSF2 USP15 NAV1 SPART CYS1 HERPUD1 PTPN3 EGFR RPL15 FBN1 HSD17B4 RNF170 S100A6 TXLNG STMP1 SEMA5A PIK3CG JKAMP RPRD1A FBLIM1 ADAMTSL3 ATF1 NLE1 OLFM1 SRPK3 SLC39A9 POLR2G GALNS USP9X DIAPH1 KCTD15 BCAT1 VASH2 CADM1 OBSL1 CASKIN2 MRPL9 DUS2 CUL1 SELENOP SPAST ARHGAP6 AIMP1 GLO1 AQP1 MOSPD1 TM9SF2 TACC1 LAPTM5 OCA2 AHSP PTMA TRIM47 CAPN6 SAMHD1 CD9 SIRT2 U2SURP GPHN DCHS1 MRM2 MMRN2 RPS6KA1 EDEM2 PMP22 PLXDC1 DISP1 HNRNPK PRCP PPARGC1A IKZF4 OSR1 CD163 PARP1 GPRC5B ALKBH5 ATP7A SRGAP2

Column: 12864_2015_2259_MOESM3_ESM.xlsx-Additional_file_3-Unnamed_1
Genes (939): HSF2BP OCA2 NAA20 CALM1 VCAN COX6B1 TUSC3 RHOA ZNF189 UROD PSMA4 AK3 ECD KIAA1143 HSPH1 BACH1 MCM4 DGKE H2BC5 TBC1D32 CLU ZNF582 ESRRG WTAP SAP18 TAF1B ZNF148 CTSW DAB2IP ETF1 CIT MIPEP SCYL1 SLC50A1 MYBPHL CXCL14 ZMIZ1 SDS TMEM126B NISCH RIOK1 ARHGAP30 ITGA6 DUSP29 UBE3A PADI2 MARCHF7 ADSL ARL2BP RIPK2 INPP4B B4GALT5 MYH1 NTN4 MGST2 ADGRL2 CADM1 DCHS1 GOLIM4 UBTD1 RPL35 KIF1B ACTR3 KCNA5 OXCT1 CIRBP RELA RXYLT1 MPND CCDC175 HOMER2 DPH5 BTG1 PCM1 SLTM NOP14 DYNC1I2 NEK6 CD48 MUL1 GZMB NDUFAF6 CSE1L ARL6IP5 DICER1 FGL2 MYO1F SH3BP5 LMBRD1 CDC14A PCDH9 PAMR1 VHLL CDK13 GLO1 SLC7A10 SCAF11 PYURF SPCS3 CLP1 SPPL2A MMAB ACKR3 HSPD1 CD68 THY1 KCNE3 FRMD8 ANXA8 MEST PPM1L LIMS1 CYTH4 SIK3 SRD5A3 TTC14 GPD1 HS3ST3B1 FKBP4 RRM2B PPP6R3 VGLL4 CNN2 RPL38 NQO1 TENT2 RIC8A RGS10 ITM2B MAK16 LGALS1 CASP10 NSFL1C ECI2 ELL3 HSP90AA1 NT5E CS RPL14 LUC7L3 MAP2K7 MAP3K12 NUDCD2 BRK1 GPD1L PVALB ACP6 HABP4 PAAF1 RNF32 PHLPP1 SPP1 ADNP PSMC1 OVOL1 TPM3 CCDC125 YPEL5 PINX1 KIAA1671 AXL ARRDC2 EIF4EBP2 EFR3A EDEM2 DMRTA2 YWHAQ TMSB10 ISCA1 BLOC1S4 DTD1 NRROS INSM1 IFI30 EMC2 MAP1A PGM1 TRNT1 ADAMTS15 FAM185A IBA57 COQ4 GRHPR PCCB DHX36 EIF3I CTNNA3 PARD3 PRDM4 PTCH1 EIF4E3 LNX1 RAB2A AS3MT QNG1 IL10RA RPL15 ARID2 DNAJC1 CD2BP2 ADCK5 ARHGEF10L UBE2T TRPM7 PCIF1 RND3 PROCR LSM6 TFRC ETS1 ZBTB26 TKFC SETD9 MMAA VAMP4 EPHX3 RASSF2 SGK1 DNPEP CSNK1E DYNLL2 ATXN10 TEAD1 SLCO2B1 NABP1 RNF144B CD300C UNC50 CHCHD3 PBX1 PRKACB ZFP62 USP30 STT3A CCDC93 PDSS1 UBE2G1 OLA1 TMEM143 TEX2 GUCY1A1 LCLAT1 ZBTB16 PDE6A PANX1 FBN1 SNRNP48 HSPA2 NRXN1 GUSB MAP2K1 CYTH1 LRRC8D BNIP1 PIK3C3 NCOR1 RETREG1 TMEM106B PDAP1 PRKD1 RABGAP1 RASGEF1B AMZ2 H1-10 WAC DNMT3A PRDX6 MRPL35 FOLR1 FXYD6 ENTREP2 PARP1 PRKAB2 YAP1 CLDN5 BTBD9 MINDY3 PCYOX1 GP1BB RAD1 GALNT1 TXNL4A FN1 MRC1 NCK2 G3BP1 EFHD1 CLN5 FBXO7 CD9 EMC3 PSME4 PTPN11 NIBAN1 PLXNA2 ST7L LGALS3 GRAMD1B SGMS1 SVIL SEC13 TRMO MAN2A2 THBS2 HCST CFI LMF1 RGS5 DTNA KMT2E ZNF382 LAMA2 MEF2C RHOH ADAMTSL3 CST3 AKAP12 HRH1 CUL1 NUDT2 UBE2D4 ARRB2 EXOC8 CEBPB RTTN SRP19 KIT DMXL1 ADPRHL1 KCTD9 USP38 SMUG1 KLHDC2 SUN2 RFESD TYW3 BCAR1 AZIN1 FAM162A BIVM EHHADH BECN1 NUP50 DDX46 CD14 BTC LAMC1 MLLT11 SYNCRIP BTRC ACVR1B JPH3 CD34 KBTBD11 GNA12 SMIM7 CNOT8 KIRREL3 RRP36 TRIM32 GCK LUC7L2 ANK2 SYNJ2BP RPP25L CAST QKI DST ALDH5A1 SLC13A4 SEC24D PIK3CG GNAI2 SAMD4A A1BG CASP9 DDX18 TOP2A INTS9 EIF4EBP3 PPP1R3B COL8A1 S100A11 EZH1 C1QA CPB2 DPYD ATL2 IGF1R KIF1C NNMT S100A16 IGF2BP2 ARHGAP20 KCNS1 CREB3 TMEM201 JMJD6 SSH2 PEX11A GTF2IRD2 TNIP1 ATP6V1C1 EHD1 LMO4 TGFBRAP1 FNTB AKAP9 SARNP NANS COL4A1 GOPC LDLRAD2 PTPN3 RNF6 RFLNB ANTXR2 E2F3 FAM217B NDUFC1 CAMK1D CLIC5 HIPK2 CTSS TPR RPS6KA1 ABCC8 ZNF212 RGMA HEYL COIL SDCBP ANGPTL1 SELENOT RFC3 SPINDOC BAIAP2 GNG10 SCARB2 PURG MFAP5 BMP4 LYN SIRT2 CCDC71L HTRA1 CA3 GLE1 ITSN2 CENPB POMT1 C19orf38 FBXW2 CERCAM PAPOLA GSTZ1 ST6GALNAC2 CNOT3 POLR2G TTC28 TUBB6 RNF10 MEDAG PLAC8L1 PM20D1 HSD17B4 SNTB1 MITF NUDT12 CEP120 ANGEL2 TACC2 ZNF839 PTGFRN VCAM1 RPS25 FASTKD1 PSAP HOXD1 TACC3 UCHL1 HSF2 AKAP8L RAB3GAP1 PIP4K2A ECHS1 ITGA4 PPP2R2A LMTK2 CHURC1-FNTB MTARC2 B2M FCGR2B PSMB4 VSIR LRRTM3 ASXL2 DNAJC30 MTHFR TLK1 FBXO28 PLN PSEN1 MAD2L2 SELENOP SULF2 TBC1D7 CCDC90B TXNIP RUBCN ADARB1 MPI DUSP26 B4GALT3 MRPL9 AGBL3 FTH1 ACTB UBP1 NDUFAF1 DLG5 CREBRF OTULIN ATG7 NME6 ZFP69B CRIM1 MIMS2 CCDC141 ENPP1 NMT1 AMIGO2 SNX6 MICU3 KLF9 BAG3 TBC1D5 AQP11 WDR91 PPP2CB SMIM14 TTF1 TTC7B BTBD10 ZNF655 FOXO1 ZNF35 ZNF250 ELP2 IL17RC PLEKHA3 GHR DIS3 CCM2 TLR1 SMIM19 LAPTM5 SRSF2 AFF1 F2R ABHD13 BTBD16 PSMC2 PLPBP RMND5B DYNLL1 SLAIN2 PAQR3 HSPE1 KCNK13 TANC2 TOR3A ALDH4A1 CD86 MRPL13 UBE2C HNRNPH3 ARMC10 SETD3 PPP3CA UST ACAD10 ARL6IP6 BLOC1S2 DRC1 NHLRC2 PIK3R4 LAMTOR3 DUS2 TXLNB LTA4H RPRD1A OXNAD1 KTI12 ZXDC ZFHX3 HNRNPUL2 LETM1 METTL21A GLRX3 TRIM24 CA4 MPC2 ADA ZNF629 OLFM1 DEFB1 SYNC XPO7 IPO9 NLE1 P4HA1 PHYKPL ERBB2 MINPP1 NT5C2 DCN GEMIN5 RBMS1 NTRK2 NCAM1 ARL6IP4 TMED1 CDK5RAP1 METTL5 SS18L2 EEA1 NR3C1 TTC32 TAX1BP1 DOK1 CCNG2 IL16 TMX3 PLEKHA8 NUP54 SERGEF CFAP298 PRSS12 AUH RNF170 NECTIN3 MCUB HTRA4 GRSF1 HSF1 MBNL1 KLF3 HOXA4 NANOS1 ORC4 VAV2 NIT1 BRD4 MEF2A CC2D1B TTLL7 VDR CREBBP WHAMM DOK7 RAD52 CPSF6 PPP1R3G SLC9B2 CIZ1 MSRB2 CHD5 NUDT15 COXFA4 ANKRD42 WIPI1 EMILIN1 ATP1B3 PRKRA CILP FAM174B AIMP1 COX15 TUBB4B ARPC2 EXOC1 GLRX5 ITGB3 BOLA3 CKAP4 DBNDD2 WDFY1 FNDC1 MAPRE3 NNAT ADAMTS8 RAB32 LNPEP LUC7L FAM204A MVK SLC4A7 MTRF1 SNX17 FBP2 PHF2 PANX2 SRGAP2 FARS2 CCAR1 BBOF1 ALDH2 VGLL2 SLC43A2 EDNRB IL18 U2SURP RAPH1 ZBTB4 FZD7 SLC16A1 PPP1CB PTEN CYP51A1 BAG2 SMOX MGP ACP1 ZFAND5 TGFB1 MTUS2 OPTN ACYP1 TJP2 PPP2R5A SPARCL1 MORC2 DDIT4L IDH3B CCND2 SUCLG2 RCOR1 GSKIP SLC16A8 MARCKS MICU1 USP47 SEMA5A FTL EIF4ENIF1 ARL4C SYNGR1 AMOTL1 SEC22B AAK1 MACROH2A1 MYBPH DNAJA1 ZIC4 EIF4G2 ALDH3A2 DDOST RPS12 PMM2 ZNF622 WDR36 C1QC MCPH1 FMO1 SLC35B4 TTC4 DHRS7 TUBA4A RNF217 MSRA FERRY3 CAPN3 POLR3E IVD ATIC LPIN1 BTAF1 CFAP68 KCMF1 TYROBP ACADSB MOB3C LRRC4 RAB3IP PALMD KRAS CPEB4 LAT2 UBE3C TENT5C FBLIM1 SCCPDH PLEKHO2 GPATCH2L GHRHR BRD8 ZFP1 DEPTOR AAR2 FAS POP4 ME1 CDKL3 COX19 HMBOX1 C15orf40 PTPN21 SORBS1 UBE4B PSENEN ARK2N C4BPA FKBP11 CD302 HTRA3 NCOA2 PWP1 BMP8A HBS1L CSTF2T TSPAN9 MPEG1 PRCP IGFBP1 STAC MAPK1 KAT6B ZKSCAN5 RICTOR FADD KATNAL1 ATP2B1 BRIX1 NSD3 RBM6 ICAM1 KRT10 ELP1 ZNF541 UTP18 NTAQ1 METTL8 ZNF45 PDGFD MPHOSPH9 FAM151B THAP5 NARF ITM2C YWHAH ITGA2 B4GALT1 RAB3A MRPL16 RUFY3 MARCHF5 SLC60A2 CDIP1 CYRIA NEXN GNPTAB MMACHC ADHFE1 C5AR1 FOXO3 HECA NCF2 GPR37L1 FCER1G TINF2 GALM PCK2 WWP1 BCAT1 IDE CALCR CHRNB1 MRPS27 UBA2 UBAC2 SLC25A27 NAA50 ITGB2 TGM1 IGIP PUM2 TSC22D2 MED13L GPRC5B TNFRSF21 FAM13B FASTKD3 IFNGR1 UBQLN1 HEXB GRK5 PAPOLB PTPRJ YPEL1 NOP2 POLR1F BZW2 SFXN4 MARVELD1 MED19 ECHDC1 SRF JAK3 SAMHD1 PTRH2 STRN TRAK1 KCTD12 TNXB NARS2 ANAPC13 THNSL2 ABLIM3 GRPEL1 RAB14 SAR1B SUCLG1 MAP4 FBXO3 OBSL1 PRKG1 LY96 SNAPC1 SH3BGRL2 MMP16 COPB2 DDX42 SBNO1 CCL25 RBFOX2 ZNF398 PALLD CDC42BPA
